Gene lists read by software from the paper's tables and supplementary files (Rummagene). Names were converted to human gene symbols, whatever the organism studied; row order is not kept.

Genes (16): UQCC5, RAP1B, VEZT, SREK1IP1, POTEM, ARPP19, TMEM65, FRZB, GTF2H2, ZNF143, HMGB1, HNRNPA1, CDC42, UQCRFS1, SUMO2, PTCD1
Column: srep44232.nxml--Gene_symbol
Caption: GWAS genes (p-value < 5e-8) from the NHGRI-EBI Catalog (www.ebi.ac.uk/gwas/) were significantly differentially expressed (**Table 2**)  Differential expression results for putative genes at previously identified genome-wide significant COPD and emphysema GWAS loci (probe with highest ranking result shown)MMP12HHIPAGERIREB2DLC1CHRNA5RAB4BFAM13ACHRNA3RIN3TGFB2

Genes (11): HHIP, TGFB2, CHRNA5, RAB4B, CHRNA3, RIN3, AGER, IREB2, MMP12, DLC1, FAM13A
Column: srep44232.nxml--Gene

Genes (186): BCL11A, HSP90AA1, BMS1, SNRPG, FCGR3A, SMOC2, MTHFD2L, HNRNPA1, TEX2, ARAP2, CARD16, PSMC6, CCL19, CAND2, EMP2, OAS3, AMY1A, ELMO1, TMEM176B, SKP2, SELENOT, UQCC5, HMGB1, ABL1, NQO1, SLC25A12, BPGM, SLC45A2, ZNF143, GYPE, ERCC6, FBXW7, SV2B, PTCD1, RPSA, GTF2H2, NNT, BUB3, C11orf58, GCC2, GAD1, FLRT3, FPGT, ZNF101, CDC42, GOLGA7, SLX1A, METTL18, PGGT1B, HS3ST2, OR56B1, FCGR2B, RAC1, BCL2, C6orf62, NIPSNAP3A, CXCR5, E2F6, ZCCHC10, ARPP19, VPS35, SUMO2, DLG2, PDCD2L, CD79A, PHF14, RANBP9, ACTA1, BBS5, DACH1, DTX1, XRCC4, ADD3, CILP, CBY1, LY75, TPRKB, DNTTIP2, NUDT21, SCN4B, BCLAF1, UBASH3B, HSPA5, TAF9, TLK1, CIMAP1C, PHKB, KANSL1, PPIL3, MS4A1, SELENOM, RBMS1, EEF1B2, ARL13B, RASD2, TMEM117, P2RY14, SOCS4, POTEM, LYPLA1, TM4SF19, KERA, CA3, PI4K2B, POU2AF1, PEX3, IRX6, FRZB, KIFBP, ACOT2, PPIA, PPIB, FCRL2, EIF3F, PGK1, CXCL12, PAQR8, FNTA, EIF4ENIF1, BHLHE22, PPP3CB, RASGEF1B, PALM2AKAP2, CLIC1, FBXO5, DUSP26, TAGLN2, S100A10, PLA2G7, CLEC2D, MYO5B, C1D, OAZ1, DNAJB14, CD24, MRPL47, SPCS2, SMN2, SYF2, YPEL5, KRT8, UQCRFS1, SERPINE2, TOP1, BLK, ZNG1A, TBC1D8B, SREK1IP1, ARFGAP3, GAS2, VEZT, PYGM, TANK, SENP6, VEGFA, H3-5, ARL4A, YIPF4, SEPTIN6, CCDC82, SYNE1, CIT, UBQLN1, PDPK1, CXXC5, TPM3, HTR2B, EXOC8, CNTNAP2, RAP1B, NBEAL1, EDN1, KYAT3, RBM33, COG8, KRT18, ANP32A, VDAC1, LIMS1, MACC1, HSPA13, EDNRB, PGAM4, SDCBP, ADH5, TMEM65
Column: srep44232-s2.xls-COPD_5_FDR-symbol
Caption: Supplementary Table S2

Paper: PMC5347019
